Paper: PMC12582772 (part 3 of 3)
Source: Rummagene, which extracts columns of genes from supplementary tables. Genes are given as human symbols even where the study used another organism, and not in the table's order.

Column: medi-104-e45527-s001.xlsx-Sheet7-Unnamed_2
Genes (404): A1CF, ABCC12, ABHD15, ADAT2, ADCY5, ADCYAP1R1, ADORA3, AFF4, AGAP1, AGO2, AK2, AKAP1, AKAP13, ALDH1A2, ALDH6A1, ALPL, AMOTL2, ANGPTL2, ANKFY1, ANKRD13A, ANKRD45, AP1S1, AP1S2, AP5B1, ARAP2, ARFGEF3, ARHGAP29, ARHGAP6, ARLN, ARPC1B, ARSL, AS3MT, ASGR1, ASIC4, ATF6B, ATG3, ATP2B1, ATXN1, ATXN7, AURKB, B4GALNT3, BACH2, BBS9, BCAN, BCL2, BCL2L2, BCL7A, BDNF, BEX2, BID, BIRC2, BLOC1S5, BMAL2, BMP1, BMPR1A, BPTF, BRD2, BRD4, BZW1, C6orf132, CACHD1, CACNA1C, CACNG8, CAMK2G, CAPRIN1, CCDC43, CCDC93, CCN4, CCNT2, CCR5, CCRL2, CD28, CD44, CDC23, CDC25B, CDC42, CDC42EP4, CDH1, CDH11, CDH2, CDH4, CDH8, CDX2, CEP97, CHCHD3, CHCHD5, CHCT1, CHORDC1, CHRDL1, CLNK, COL5A3, CPT1B, CREB1, CREB5, CSDE1, CTSC, CXCL3, CXCL8, DCAF7, DENR, DHODH, DNAJB5, DNAJC16, DNAJC30, DPF2, DPF3, DUSP10, EDEM1, EFNB1, EFNB2, EID2B, ELAPOR2, ELOVL6, ELP2, ENAH, ENO1, EPCIP, EPHA4, ERF, ETF1, ETV3, EZR, FAM167B, FARP1, FAXC, FBN2, FBXO31, FCRL4, FEM1B, FNBP1L, FOXC1, FSTL4, FZD1, FZD8, G3BP2, GALNT1, GALNT10, GAN, GDF7, GIGYF1, GLP1R, GP2, GPR45, GTF3C3, H4C15, HACL1, HARS1, HAS2, HCAR2, HCFC2, HDAC2, HIP1, HLA-DRB1, HLA-DRB5, HLCS, HMGA2, HMX1, HNRNPA2B1, HOXA10, HOXB7, HOXC8, HRK, HSP90AA1, HTR1F, IFT38, IFTAP, IGFBP2, IGFBP5, IKZF2, IL11, IL1B, IL1RAP, IL38, IPO7, IQCE, IRF2, IRF2BP2, ITGB3, ITGB4, ITPR1, JARID2, JCAD, KANSL1, KCTD11, KLHL40, KNTC1, LIPC, LRRC4, LRRC55, LSAMP, LURAP1, LY6G6D, LY6G6F, M6PR, MACF1, MAFG, MAGEB4, MAP1LC3B, MAP2K1, MAPRE2, MARCHF1, MBNL1, MCL1, MCTP1, MDFI, MED8, MEIS1, MEIS2, MEX3A, MICA, MIDEAS, MIER3, MKKS, MMP3, MMP9, MRM3, MRPS15, MRPS27, MTA3, MUC4, MYLK4, MYO18A, MYOC, MYOCD, MYRF, NFATC1, NGDN, NOTCH1, NOX5, NPTX1, NTRK2, NUDT3, NUDT7, NUP42, ODF4, ONECUT3, OPN5, PADI2, PALM2AKAP2, PAQR7, PATJ, PDF, PHF13, PHKG1, PI4K2A, PLAG1, PLAT, PLAUR, PLCG1, PLCXD3, PNRC1, POP4, POU2F1, POU2F2, PPP1CC, PPP3R1, PRDM2, PRICKLE4, PRKAR1A, PRLR, PRSS38, PTPRT, QTMAN, RAB10, RAB11FIP4, RAB14, RAB22A, RAB40B, RAB5B, RACGAP1, RBM27, RBM48, RNF122, RORB, RPL3, RPLP1, RPP40, RUNX2, SACK1F, SAMD1, SAMD5, SEC31B, SEMA4G, SERINC3, SERP1, SERPINC1, SERPINE1, SERPINF2, SEZ6L, SFT2D2, SGPL1, SH2B3, SH2D4A, SH3BP5L, SH3PXD2A, SHC1, SHOX2, SIPA1L1, SIRT1, SIX1, SLC16A5, SLC1A1, SLC22A6, SLC27A2, SLC38A7, SLC39A11, SLC39A9, SLC43A1, SLC43A2, SMAD4, SMAD6, SMOC1, SNAI1, SNAI2, SNX9, SOD2, SORCS2, SOS2, SOST, SOWAHC, SOX4, SP1, SPARC, SPDEF, SPIB, SPNS1, SPOP, SRARP, SRCAP, SRGAP1, SSRP1, ST3GAL1, STAT3, STC2, STEAP4, STRBP, SYAP1, SYNGR1, SYNJ2BP, SYT6, TBPL2, TCF12, TCF4, TCF7L2, TEC, TECPR2, TGFBR1, TGFBR2, THRB, TIGAR, TLK2, TLNRD1, TM4SF20, TMEFF2, TMEM156, TMEM236, TMPRSS3, TMTC2, TOR1AIP1, TPPP, TRPM3, TSC22D2, TTC38, TTC39B, TXNIP, UBE2J1, UFD1, UGT2B28, UNC13D, USP14, USP47, UTP14A, VASH1, VASP, VAV3, VIM, VN1R1, WDR3, WNK3, WWC2, WWC3, XKR4, XRRA1, ZBTB20, ZBTB22, ZBTB43, ZBTB8B, ZCCHC24, ZDHHC20, ZFHX3, ZKSCAN4, ZNF22, ZNF362, ZNF385D, ZNF398, ZNF48, ZNF576, ZNF623, ZNF689, ZNF705A, ZNF747, ZSCAN22, ZWILCH, ZYG11B

Column: medi-104-e45527-s001.xlsx-Sheet7-Unnamed_3
Genes (57): AKAP1, ALPL, ANGPTL2, ANKFY1, ANKRD13A, AP1S1, ARAP2, ARHGAP29, ATP2B1, ATXN1, BCL2, BCL2L2, BMAL2, BMPR1A, CACNA1C, CAPRIN1, CCNT2, CDH11, CDH2, COL5A3, CREB1, EDEM1, EZR, FARP1, FBN2, FOXC1, HCAR2, HMGA2, HMX1, HNRNPA2B1, HOXC8, IGFBP5, IRF2BP2, JARID2, LSAMP, MAPRE2, MBNL1, MEIS2, MIDEAS, PALM2AKAP2, PPP3R1, RAB10, RAB14, RAB22A, SGPL1, SH3PXD2A, SHC1, SIRT1, SLC43A1, SLC43A2, SMOC1, SOX4, SPOP, SSRP1, TPPP, ZBTB20, ZCCHC24

Column: medi-104-e45527-s001.xlsx-Sheet7-Unnamed_7
Genes (1242): A1CF, AAK1, ABCA1, ABCB6, ABCC1, ABHD14B, ABI2, ACACA, ACER3, ACLY, ACSL3, ACSL4, ADAM19, ADAMTS15, ADAMTS16, ADH5, ADNP2, AEN, AFAP1, AFF1, AFF3, AFF4, AFTPH, AGAP3, AGAP5, AHNAK, AHNAK2, AHSA1, AIP, AK2, AK4, AKAP1, AKAP12, AKAP13, AKAP9, ALDH1A2, ALG6, ALMS1, AMOT, ANAPC1, ANAPC13, ANKAR, ANKFY1, ANKHD1, ANKHD1-EIF4EBP3, ANKMY2, ANKRD10, ANKRD11, ANKRD12, ANKRD13A, ANKRD18A, ANKRD26, ANLN, ANP32E, ANXA11, AP1G1, AP1S2, AP3B1, AP3M2, APOL2, ARCN1, ARFIP1, ARHGAP35, ARHGEF12, ARHGEF2, ARID2, ARID3B, ARID4A, ARID4B, ARL5A, ARPC1A, ARPC1B, ARRDC3, ASAP1, ASAP2, ASB1, ASCC3, ASH1L, ASH2L, ASPH, ASPM, ASXL1, ATAD5, ATF2, ATF7, ATG2A, ATL2, ATOSA, ATP2B1, ATP2B4, ATP6V1D, ATRN, ATRX, ATXN1, ATXN7L3, AUP1, AVL9, BAZ1B, BAZ2B, BCAP29, BCL9, BDP1, BET1L, BIRC6, BLTP3A, BLTP3B, BMPR1A, BOLA2, BORA, BPTF, BRCC3, BRD9, BRI3, BROX, BTAF1, BTBD1, BTBD7, BUB1B, C11orf65, C17orf58, C1orf115, C2orf15, C2orf68, C8orf76, C9orf72, CA12, CACNA2D1, CADM1, CAMK1, CAMKK2, CAMSAP2, CAMTA1, CAP2, CAPN2, CAPRIN1, CASC3, CASD1, CASK, CBFB, CBLL1, CBX1, CCDC117, CCDC127, CCDC149, CCDC50, CCDC7, CCNA2, CCND2, CCNL1, CCNT1, CCNY, CCT5, CD44, CDAN1, CDC23, CDC25B, CDC42BPA, CDC42EP1, CDC50A, CDC6, CDC73, CDK14, CDK19, CDK6, CDKAL1, CDKL1, CDS2, CDV3, CDYL, CEBPZ, CELSR2, CELSR3, CENPF, CEP170, CEP19, CEP20, CEP350, CHAF1A, CHD1, CHD2, CHD6, CHD7, CHD8, CHD9, CHEK1, CHRM3, CKAP5, CLASP2, CLIP1, CLIP2, CLNK, CLTC, CMC1, CNOT2, CNOT6, CNOT6L, CNST, CNTN1, CNTRL, CNTROB, COBLL1, COL12A1, COL1A2, COL4A1, COL4A3, COL5A2, COL5A3, COL6A3, CORO1C, COX10, COX5A, COX5B, CPAP, CPNE3, CPNE8, CPSF2, CPSF4, CREB3L2, CREB3L4, CRKL, CRTAP, CSTF3, CTBP2, CTDNEP1, CTDSP2, CTDSPL, CTDSPL2, CTNND2, CUL2, CUL3, CXCR4, CYBRD1, DAP3, DBT, DCAF16, DCAF17, DCAF7, DCAF8, DCBLD1, DCP1B, DCTN2, DCUN1D4, DCUN1D5, DDX18, DDX21, DDX3Y, DDX6, DECR1, DENND1B, DENND4B, DENND4C, DENND5B, DEPDC1, DHCR24, DHRS3, DHX8, DIDO1, DIS3, DLAT, DLC1, DNAJA1, DNAJB1, DNAJB4, DNAJC10, DNAJC11, DNAJC13, DNM2, DNMT1, DNTTIP2, DOCK5, DOT1L, DPF1, DPY19L1, DPYD, DPYSL3, DR1, DST, DTX4, DYNC1H1, DYNC2H1, E2F3, EAF1, ECH1, ECM1, EDAR, EED, EEPD1, EGLN1, EHD2, EIF2AK2, EIF2AK3, EIF2AK4, EIF2D, EIF2S3, EIF3A, EIF4A3, EIF4B, EIF4EBP2, EIF4ENIF1, EIF4G2, ELF2, ELK4, ELL2, ELOVL5, ELOVL6, EMG1, ENAH, ENC1, ENDOD1, EPB41, EPB41L1, EPB41L2, EPB41L4A, EPC2, EPS15, EPS8, ERBB3, ERC1, ERCC3, ERP44, ESYT2, ETF1, ETV6, EVC, EXOC3, EXOC4, EXTL3, EZR, F2R, FAM117B, FAM120C, FAM124B, FAM168B, FAM20B, FAM50A, FAM53B, FAM8A1, FANCI, FARP1, FASTKD1, FAT1, FAT4, FBLN1, FBN2, FBXL19, FBXL5, FBXO28, FBXO34, FBXW11, FIP1L1, FIS1, FLII, FNDC3A, FNDC3B, FNIP1, FOXN3, FOXP1, FRAS1, FRMD4A, FRMD5, FRS2, FTSJ3, FUBP3, FUT8, FYCO1, FYN, GABARAPL2, GALNT1, GALNT10, GAN, GAPVD1, GATAD2A, GBF1, GBP3, GCC1, GCC2, GFM2, GHITM, GLG1, GLOD4, GLUD1, GLYR1, GNE, GNL3, GNL3L, GOLGA3, GOLGA4, GOLGB1, GOLIM4, GOSR1, GPBP1, GPN1, GPR180, GPSM2, GPT2, GRB10, GREB1L, GREM1, GRK6, GTF3A, GXYLT2, HACE1, HADH, HADHA, HAS2, HAUS6, HCFC1, HCFC2, HDAC1, HDAC4, HDAC6, HEATR5A, HECTD1, HEG1, HELZ, HERPUD1, HHEX, HIBCH, HIF1AN, HIP1, HIVEP3, HK1, HLCS, HMCN1, HMGA1, HMGCR, HMGN1, HMGN4, HNRNPA1, HNRNPR, HOMER3, HOOK3, HPCAL1, HPS3, HSPA13, HTRA1, HTT, HYCC1, IARS2, IBTK, ICAM1, ICMT, IFITM2, IFT88, IGF2BP1, IGF2R, IGFBP5, IGLL5, IKZF2, IL13RA1, IL6ST, IMMP1L, IMPDH2, INHBA, INO80C, INO80D, INTS2, INTS7, IPCEF1, IPO7, IPO9, IRAK1BP1, IST1, ITGA5, ITGAV, ITPR2, ITPRIPL2, ITSN2, JAK1, JAK2, KANK1, KANK2, KAT6B, KBTBD8, KCTD2, KCTD7, KDM1A, KDM2A, KDM3B, KHDRBS1, KHDRBS3, KHNYN, KIAA1143, KIAA1328, KIF11, KIF13A, KIF1B, KIF20B, KIF2C, KIF5C, KLC1, KLHL13, KLHL5, KPNA1, KPNA3, KPNB1, KRIT1, L2HGDH, LAMC1, LAMP1, LANCL1, LARP1, LARP4B, LATS1, LATS2, LCLAT1, LCOR, LDLRAD3, LEPROT, LGR4, LIMD1, LIMS1, LMNA, LMO7, LPIN2, LPP, LRIF1, LRP6, LRRC40, LRRC57, LRRC58, LRRC59, LRRC8C, LSM5, LSP1, LTAP1, LTBP1, LUC7L2, LUC7L3, LUZP1, LYST, MACF1, MAFG, MAGI3, MAGT1, MAML1, MAML2, MAN1A2, MANBAL, MAP1A, MAP1LC3B, MAP2K4, MAP3K5, MAP4, MAP4K4, MAP7D1, MAP7D2, MAPDA, MAPK11, MAPK6, MAPKAP1, MAPRE1, MAPRE2, MARCKS, MARK3, MAST2, MBNL1, MBTD1, MBTPS2, MCCC1, MCL1, MCM8, MCU, MDFIC, MDN1, MED12, MED13L, MED27, MEF2C, MEF2D, MEGF8, MELK, MET, METTL16, MGA, MGAT3, MGAT5, MGRN1, MICAL3, MICU1, MIMS1, MKI67, MLLT6, MMGT1, MMP15, MMP16, MMS22L, MND1, MPHOSPH8, MPHOSPH9, MPI, MPP2, MPP7, MPV17L, MREG, MRPL1, MRPL17, MRPL19, MRPL24, MRPL35, MRPL51, MRPS17, MRRF, MRTO4, MSH2, MSH6, MSL1, MSRB3, MT1X, MTBP, MTIF2, MTMR3, MTNAP1, MTO1, MYCBP2, MYEOV, MYH10, MYO1D, MYO5C, MYO9B, N4BP1, N4BP2L2, NAA35, NACA, NANS, NAPG, NAV1, NBAS, NBN, NBPF10, NBPF9, NCAM2, NCBP2, NCEH1, NCKAP1, NCOA4, NCOA7, NCSTN, NDUFS3, NECAP1, NECAP2, NEDD9, NEMF, NES, NF1, NF2, NFATC3, NFKBIZ, NFX1, NIPBL, NKIRAS1, NKTR, NLGN4Y, NOL8, NOL9, NOMO1, NOP10, NOP14, NOP56, NOS1AP, NOTCH2, NPAS2, NPTX1, NPTXR, NR1D2, NRIP1, NRP1, NSD1, NUCLEOLIN, NUDC, NUDCD3, NUDT2, OAS3, OAT, OLA1, OPA1, OPTN, ORC3, OTUD4, OTUD7A, OXCT1, OXR1, P4HB, PAG1, PALS1, PAM, PAN3, PANK1, PARP1, PARP14, PATL1, PDAP1, PDCD6, PDGFRA, PDK3, PDPR, PDS5A, PDS5B, PDSS1, PDXK, PDZD8, PEAK1, PEX14, PFDN2, PGAM5, PGD, PGM2, PHC3, PHF12, PHF14, PHF2, PHF5A, PHIP, PHLPP2, PHPT1, PHTF1, PHTF2, PIAS1, PICALM, PIGU, PIK3C2A, PIK3CB, PIK3R1, PIK3R4, PILRB, PIM2, PIP4K2B, PIP5K1C, PISD, PITHD1, PITPNB, PJA2, PKP4, PLCG1, PLCH1, PLEKHA2, PLEKHA3, PLEKHA5, PLEKHA8, PLEKHO1, PLK2, PMEPA1, PMS2, PNN, POLA1, POLD3, POLDIP3, POLE, POLH, POLR1G, POLR2E, POLR2J2, POLR3A, POLR3E, POM121C, POP1, POSTN, PPFIA1, PPFIBP1, PPHLN1, PPIA, PPIC, PPIL4, PPM1K, PPP1CC, PPP1R12B, PPP1R9B, PPP2R1A, PPP2R2A, PPP2R2D, PPT1, PRADC1, PRAME, PRICKLE2, PRKAB2, PRKCA, PRKCE, PRKCI, PRKRA, PRPF3, PRR14L, PRRC2C, PRSS23, PRUNE2, PSD3, PSEN1, PSMB7, PSMC1, PSMC2, PSME1, PTAR1, PTDSS1, PTEN, PTGR2, PTP4A2, PTPMT1, PTPN1, PTPN18, PTPRG, PTPRJ, PTPRM, PTRH2, PWWP2A, PXK, QSOX1, R3HDM2, RAB10, RAB11FIP1, RAB22A, RAB28, RAB3GAP2, RAB8B, RABGAP1, RABGAP1L, RAD52, RALGAPB, RALGPS2, RANBP17, RANBP2, RAP2C, RAPGEF1, RARG, RASA4, RB1CC1, RBBP6, RBFOX2, RBL2, RBM25, RBM33, RBM39, RC3H1, RCC2, RDH11, RELL1, RERE, RET, REV3L, RFC1, RFX3, RGL1, RGMB, RGPD4, RGPD6, RGPD8, RHOBTB1, RHOBTB3, RHOT1, RIGI, RIMOC1, RIMS2, RIOK1, RLF, RMND5A, RMND5B, RNF213, RNF31, RNGTT, RNPS1, RP2, RPE, RPL13A, RPL17, RPL21, RPL24, RPL27A, RPL35A, RPN1, RPRD2, RPS3A, RPS6KA3, RPS6KC1, RPSA, RREB1, RRM2, RRM2B, RUNX2, SACK1H, SAFB2, SALL4, SAMD4A, SAT1, SCAF8, SCD, SCLY, SCN9A, SCP2, SCYL2, SDC3, SEC23A, SEC24D, SEC61A1, SEC63, SECISBP2, SEMA3C, SEMA4C, SENP5, SEPHS1, SERINC1, SERINC3, SERPINB6, SERPINB9, SERPINF1, SERPINF2, SERTAD2, SETBP1, SETD2, SETD5, SETDB2, SETX, SF3B1, SFMBT1, SFPQ, SH2B3, SH2D4A, SH2D5, SH3D19, SH3RF1, SH3RF2, SH3RF3, SHC1, SHOC2, SIPA1L1, SKI, SKP1, SKP2, SLC12A8, SLC17A5, SLC1A1, SLC25A20, SLC25A38, SLC26A2, SLC26A6, SLC2A10, SLC30A9, SLC35A2, SLC37A3, SLC37A4, SLC38A1, SLC39A10, SLC39A9, SLC43A1, SLC4A8, SLC5A6, SLC6A8, SLC75A1, SLCO3A1, SLIT2, SLITRK4, SMAD4, SMAD5, SMARCA2, SMC3, SMC5, SMOC1, SMYD4, SNAP47, SND1, SNRNP200, SNRNP40, SNRPB, SNRPB2, SNX1, SNX13, SNX2, SNX5, SOCS4, SOCS7, SP1, SP140L, SPAG9, SPARC, SPATS2, SPCS3, SPEN, SPG7, SPIN1, SPOPL, SPRED2, SPTBN1, SQLE, SRC, SREK1, SREK1IP1, SRGAP1, SRPK2, SRSF1, SRSF7, SS18, SSH2, SSR3, SSRP1, ST3GAL3, ST7, STAT2, STAT5B, STC2, STIM1, STK17A, STT3B, STX5, STX6, STXBP4, STYX, SUB1, SUCLA2, SUCLG2, SULF2, SUN1, SUPT16H, SUPT6H, SUPV3L1, SUZ12, SYNE1, SYNE2, SYNJ2BP, SYNRG, SYPL1, SYT15, TAB3, TAF1, TAF11, TAF15, TAF2, TAF5, TAF5L, TAMM41, TANC1, TANC2, TAS2R30, TAS2R43, TATDN1, TBC1D20, TBC1D22A, TBC1D5, TBC1D9, TBCK, TBL1XR1, TBX3, TCERG1, TCF20, TCOF1, TCP1, TCP11L1, TDP1, TEC, TET2, TGDS, TGM2, THADA, THBS1, THBS2, THG1L, THOC2, THRAP3, THRB, THSD4, THUMPD1, TIAL1, TIAM2, TIE1, TLK1, TLN1, TLN2, TM9SF2, TM9SF4, TMCC1, TMCO6, TMEM131, TMEM138, TMEM181, TMEM50B, TMEM87B, TMOD3, TMPO, TMTC1, TNFRSF21, TNKS, TNKS2, TNRC6B, TNRC6C, TNS1, TOMM20, TOP2A, TP53BP1, TP53INP1, TPCN1, TPI1, TPPP, TPR, TPRG1L, TPT1, TRABD, TRAF7, TRAM2, TRANK1, TRIAP1, TRIB3, TRIM13, TRIM37, TRIM4, TRIM41, TRIO, TRPC4, TRPV2, TSGA10, TSPAN5, TSTD2, TTC13, TTC28, TTC3, TTC39C, TTF2, TTLL5, TTN, TXNIP, TXNRD1, UACA, UBA2, UBA6, UBAC1, UBASH3B, UBE2C, UBE2J1, UBE2Z, UBL4A, UBLCP1, UBN2, UBP1, UBR1, UBR5, UBR7, UFM1, UGDH, UHRF2, ULK2, UPF1, UPF3B, UQCC4, USP10, USP14, USP24, USP31, USP37, USP53, UTP20, UTRN, VANGL1, VAPB, VASP, VCAM1, VCAN, VCP, VGLL3, VOPP1, VPS39, VWF, WASF2, WDPCP, WDR12, WDR26, WDR48, WDR7, WDR70, WDR82, WEE1, WFS1, WIPF2, WNK1, WNT3, WWC3, XBP1, XK, XPNPEP3, XPO1, XPO4, XPO5, XRCC1, XRN1, XRRA1, XXYLT1, YES1, YLPM1, YOD1, YPEL5, YTHDC2, YTHDF3, YWHAG, ZBTB25, ZBTB34, ZBTB43, ZBTB44, ZBTB7A, ZC3H13, ZC3H18, ZC3H4, ZCCHC10, ZCCHC14, ZCCHC7, ZDHHC13, ZDHHC14, ZDHHC20, ZDHHC7, ZFC3H1, ZFHX4, ZFX, ZFYVE26, ZHX3, ZMAT3, ZMYND8, ZNF107, ZNF12, ZNF217, ZNF22, ZNF236, ZNF280D, ZNF282, ZNF286A, ZNF292, ZNF335, ZNF35, ZNF362, ZNF48, ZNF506, ZNF519, ZNF544, ZNF551, ZNF561, ZNF562, ZNF580, ZNF581, ZNF586, ZNF587, ZNF608, ZNF609, ZNF622, ZNF652, ZNF738, ZNF776, ZNF792, ZNF8, ZNF800, ZZZ3

Column: medi-104-e45527-s001.xlsx-Sheet7-Unnamed_8
Genes (465): AAK1, ABCA1, ABCB6, ACSL3, ACSL4, ADCY2, ADGRG6, ADGRL2, ADH5, ADNP2, AFF1, AFF4, AFG1L, AGO1, AHCTF1, AHNAK, AK4, AKAP1, AKAP12, AMMECR1L, ANAPC13, ANK2, ANKFY1, ANKRD10, ANKRD12, ANLN, AP1S2, APOB, ARHGEF12, ARHGEF2, ARIH1, ARL4C, ARL5A, ARRB1, ASAP1, ASH1L, ASPH, ASXL1, ATG2A, ATP2B1, ATP5MC3, ATRX, ATXN1, BAZ1B, BIRC6, BLTP2, BRCC3, BRI3, BTBD1, CACNA2D1, CADM1, CAMSAP2, CAP2, CAPRIN1, CARNMT1, CASK, CBFB, CCDC117, CCDC57, CD93, CDC23, CDC25B, CDC42EP1, CDC50A, CDC6, CDC73, CDK19, CDK6, CDS2, CDV3, CHAF1A, CKAP5, CLIP1, CLMN, CLTC, CNTN1, COBLL1, COL12A1, COL1A2, COPG1, CORO1C, COX10, COX5A, COX5B, CREB3L2, CRKL, CRTAP, CTDNEP1, CTNND2, CTPS2, CUL3, CXCR4, DCAF16, DCAF5, DCAF8, DCTN2, DCUN1D4, DENND4B, DESI1, DHCR24, DHX8, DNAJA1, DNAJB1, DNAJB4, DNAJC13, DNAJC5, DNM2, DOT1L, DPYSL3, DST, DUSP18, DYNC1H1, DYNC2H1, E2F3, EAF1, EHD2, EIF2AK4, EIF2S3, EIF3A, EIF4B, EIF4EBP2, EIF4G2, ELL2, ELOVL5, ELOVL6, ENAH, ENC1, EPB41L3, EPRS1, ERBB3, ERC1, EVC, EXTL3, FADS1, FAF2, FAM168B, FAM20B, FAM8A1, FAT1, FBN2, FBXL19, FOXP1, FRS2, FTSJ3, FUBP3, FYN, GABARAPL2, GABRB3, GAPVD1, GHITM, GJC1, GLYR1, GOLGA4, GPAT4, GPSM2, GREM1, HCFC1, HDHD2, HEATR5A, HECTD4, HELZ, HERPUD1, HHEX, HIC2, HIF1AN, HMGA1, HNRNPDL, HNRNPR, HNRNPUL2, HOOK3, HTRA1, HYCC1, IFI16, IGF2BP1, IGF2R, IGFBP5, IL6ST, INO80D, IPO7, ITGAV, ITPRIPL2, JAK2, KANSL1L, KDM1A, KDM2A, KDM3B, KHDRBS1, KHNYN, KIF1B, KIF2C, KLC1, KMT2A, KMT2C, LAMC1, LAMP1, LANCL1, LARP1, LATS2, LCLAT1, LCOR, LGR4, LTAP1, LUC7L2, MAFG, MAML1, MAP1A, MAP4, MAPK11, MAPRE1, MAPRE2, MARK3, MBNL1, MCL1, MDM4, MED13L, MEF2C, MEF2D, MET, MIA3, MKI67, MMGT1, MPI, MPRIP, MRPL17, MRPL19, MSH6, MSL1, MT1X, MYO9B, NACC2, NARS1, NBAS, NCAM2, NCKAP1, NCOR1, NCR3LG1, NDC1, NDUFS2, NECAP1, NECAP2, NES, NF1, NF2, NFKBIZ, NIPBL, NIPSNAP1, NKIRAS1, NKTR, NPTX1, NR1D2, NRIP1, NRP1, NT5C2, NUCLEOLIN, NUDC, OAT, OPTN, OTUD4, OXR1, P4HB, PALM2AKAP2, PANK1, PCDH9, PDCD6IP, PDSS1, PDXK, PEAK1, PEG10, PFDN2, PFKFB2, PGM2, PHF14, PHF20, PHLPP2, PHPT1, PICALM, PILRB, PIM2, PITHD1, PJA2, PLCG1, PLEKHA5, PLK2, PNRC2, POLR3F, POM121C, PPFIBP1, PPIL4, PPM1F, PPM1K, PPP1CC, PPP2R1A, PPP2R2A, PRELID3B, PRKCI, PRRC2C, PSME1, PTDSS1, PTGR2, PTP4A2, PTPN18, PWWP2A, RAB22A, RAB3GAP1, RAB3GAP2, RAP2C, RB1CC1, RBFOX2, RBM25, RBM33, RBM39, RESF1, RHOBTB3, RHOT1, RIMS2, RLF, RMND5B, RNPS1, RPL13A, RPL17, RPL27A, RPL35A, RPRD2, RPS6KC1, SACS, SAMD4A, SCD, SCN9A, SDC3, SDE2, SEC23A, SEC24D, SEC61A1, SENP5, SERINC1, SERINC3, SERPINB6, SERPINB9, SERTAD2, SETD2, SETD5, SF3B1, SH3RF3, SHC1, SHOC2, SKI, SLAIN1, SLC35A2, SLC37A3, SLC38A1, SLC39A10, SLC44A2, SLC5A3, SLITRK4, SMCHD1, SMCO4, SMOC1, SND1, SNRNP200, SOCS4, SP1, SPARC, SPCS3, SPEN, SPIN1, SPOPL, SPTA1, SRGAP1, SRPK2, SRSF1, SSR3, STAT5B, STC2, STYX, SUCLG2, SUCO, SUMF1, SUPT16H, SUZ12, SYNE1, SYPL1, TAF1, TAF2, TAF5, TAOK1, TATDN1, TBC1D20, TBC1D5, TBC1D9, TBX3, TCERG1, TCP1, TCP11L1, TET2, TGM2, THBS1, THRAP3, THSD4, TKT, TMEM87B, TMPO, TNFRSF21, TNKS2, TNRC6B, TOMM20, TP53INP1, TPI1, TPR, TPRG1L, TPT1, TRA2B, TRIAP1, TRIM4, TRIO, TRPV2, TSPAN5, TTN, TUB, UACA, UBA2, UBA6, UBE2J1, UBE2Z, UBP1, UFD1, UFM1, UGDH, UPF2, UPF3B, USP10, USP14, VASP, VWF, WASF2, WDR26, WDR43, WEE1, XPO1, XPO5, YARS1, YES1, YOD1, YWHAG, YY1AP1, ZBTB34, ZBTB37, ZBTB44, ZC2HC1A, ZC3H13, ZDHHC22, ZDHHC7, ZEB1, ZFTA, ZFX, ZFYVE26, ZHX3, ZNF267, ZNF362, ZNF506, ZNF544, ZNF551, ZNF609, ZNF652, ZNF776, ZRANB1

Column: medi-104-e45527-s001.xlsx-Sheet7-Unnamed_9
Genes (376): AAK1, ABCA1, ABCB6, ACSL3, ACSL4, ADH5, ADNP2, AFF1, AFF4, AHNAK, AK4, AKAP1, AKAP12, ANAPC13, ANKFY1, ANKRD10, ANKRD12, ANLN, AP1S2, ARHGEF12, ARHGEF2, ARL5A, ASAP1, ASH1L, ASPH, ASXL1, ATG2A, ATP2B1, ATRX, ATXN1, BAZ1B, BIRC6, BRCC3, BRI3, BTBD1, CACNA2D1, CADM1, CAMSAP2, CAP2, CAPRIN1, CASK, CBFB, CCDC117, CDC23, CDC25B, CDC42EP1, CDC50A, CDC6, CDC73, CDK19, CDK6, CDS2, CDV3, CHAF1A, CKAP5, CLIP1, CLTC, CNTN1, COBLL1, COL12A1, COL1A2, CORO1C, COX10, COX5A, COX5B, CREB3L2, CRKL, CRTAP, CTDNEP1, CTNND2, CUL3, CXCR4, DCAF16, DCAF8, DCTN2, DCUN1D4, DENND4B, DHCR24, DHX8, DNAJA1, DNAJB1, DNAJB4, DNAJC13, DNM2, DOT1L, DPYSL3, DST, DYNC1H1, DYNC2H1, E2F3, EAF1, EHD2, EIF2AK4, EIF2S3, EIF3A, EIF4B, EIF4EBP2, EIF4G2, ELL2, ELOVL5, ELOVL6, ENAH, ENC1, ERBB3, ERC1, EVC, EXTL3, FAM168B, FAM20B, FAM8A1, FAT1, FBN2, FBXL19, FOXP1, FRS2, FTSJ3, FUBP3, FYN, GABARAPL2, GAPVD1, GHITM, GLYR1, GOLGA4, GPSM2, GREM1, HCFC1, HEATR5A, HELZ, HERPUD1, HHEX, HIF1AN, HMGA1, HNRNPR, HOOK3, HTRA1, HYCC1, IGF2BP1, IGF2R, IGFBP5, IL6ST, INO80D, IPO7, ITGAV, ITPRIPL2, JAK2, KDM1A, KDM2A, KDM3B, KHDRBS1, KHNYN, KIF1B, KIF2C, KLC1, LAMC1, LAMP1, LANCL1, LARP1, LATS2, LCLAT1, LCOR, LGR4, LTAP1, LUC7L2, MAFG, MAML1, MAP1A, MAP4, MAPK11, MAPRE1, MAPRE2, MARK3, MBNL1, MCL1, MED13L, MEF2C, MEF2D, MET, MKI67, MMGT1, MPI, MRPL17, MRPL19, MSH6, MSL1, MT1X, MYO9B, NBAS, NCAM2, NCKAP1, NECAP1, NECAP2, NES, NF1, NF2, NFKBIZ, NIPBL, NKIRAS1, NKTR, NPTX1, NR1D2, NRIP1, NRP1, NUCLEOLIN, NUDC, OAT, OPTN, OTUD4, OXR1, P4HB, PANK1, PDSS1, PDXK, PEAK1, PFDN2, PGM2, PHF14, PHLPP2, PHPT1, PICALM, PILRB, PIM2, PITHD1, PJA2, PLCG1, PLEKHA5, PLK2, POM121C, PPFIBP1, PPIL4, PPM1K, PPP1CC, PPP2R1A, PPP2R2A, PRKCI, PRRC2C, PSME1, PTDSS1, PTGR2, PTP4A2, PTPN18, PWWP2A, RAB22A, RAB3GAP2, RAP2C, RB1CC1, RBFOX2, RBM25, RBM33, RBM39, RHOBTB3, RHOT1, RIMS2, RLF, RMND5B, RNPS1, RPL13A, RPL17, RPL27A, RPL35A, RPRD2, RPS6KC1, SAMD4A, SCD, SCN9A, SDC3, SEC23A, SEC24D, SEC61A1, SENP5, SERINC1, SERINC3, SERPINB6, SERPINB9, SERTAD2, SETD2, SETD5, SF3B1, SH3RF3, SHC1, SHOC2, SKI, SLC35A2, SLC37A3, SLC38A1, SLC39A10, SLITRK4, SMOC1, SND1, SNRNP200, SOCS4, SP1, SPARC, SPCS3, SPEN, SPIN1, SPOPL, SRGAP1, SRPK2, SRSF1, SSR3, STAT5B, STC2, STYX, SUCLG2, SUPT16H, SUZ12, SYNE1, SYPL1, TAF1, TAF2, TAF5, TATDN1, TBC1D20, TBC1D5, TBC1D9, TBX3, TCERG1, TCP1, TCP11L1, TET2, TGM2, THBS1, THRAP3, THSD4, TMEM87B, TMPO, TNFRSF21, TNKS2, TNRC6B, TOMM20, TP53INP1, TPI1, TPR, TPRG1L, TPT1, TRIAP1, TRIM4, TRIO, TRPV2, TSPAN5, TTN, UACA, UBA2, UBA6, UBE2J1, UBE2Z, UBP1, UFM1, UGDH, UPF3B, USP10, USP14, VASP, VWF, WASF2, WDR26, WEE1, XPO1, XPO5, YES1, YOD1, YWHAG, ZBTB34, ZBTB44, ZC3H13, ZDHHC7, ZFX, ZFYVE26, ZHX3, ZNF362, ZNF506, ZNF544, ZNF551, ZNF609, ZNF652, ZNF776

Column: medi-104-e45527-s001.xlsx-Sheet8-Table_S8_The_druggable_target_genes_of_hsa-miR-204-5p_identified_through_the_DGIdb_database
Genes (20): ALPL, ATP2B1, BCL2, BCL2L2, BMPR1A, CACNA1C, CDH2, COL5A3, CREB1, EZR, FBN2, HCAR2, HNRNPA2B1, HOXC8, IGFBP5, MBNL1, PPP3R1, SGPL1, SIRT1, TPPP
